Paper: PMC8812260
Gene lists read by software from the paper's tables and supplementary files (Rummagene). Names were converted to human gene symbols, whatever the organism studied; row order is not kept.

Column: 12935_2022_2481_MOESM7_ESM.csv--target
Caption: a target mRNA network and a PPI network to investigate its possible function. Figure **7**  Additional file 7: Table S7. The tsRNA-mRNA regulated network in LUAD
Genes (405): DSP VWA1 SPTBN1 BMPR2 IGFBP6 MYEOV MCAM AOC2 COL6A2 CASKIN2 LAMB3 CNN3 AHNAK ATF3 DICER1 MAPK8IP3 CSRP1 AMOTL2 HSPB8 CCDC85B NR2C2 PLCG1 DENND4B VAMP2 ZWINT CORO2B TUBA1C CXADR MACF1 SPINT2 SOX4 MARCKSL1 NMU MDK CHMP4C AURKB PKD1 MMP1 DOT1L XPR1 CDKN1A CDCA8 HHIP ASAP1 CSRNP1 KRT8 CD24 CRIM1 ZFP36 TINAGL1 PDLIM1 CCT3 SEC14L1 NDST1 RHOB EMP3 SAPCD2 FSTL1 ITGB4 SASH1 PNISR PCDHGA12 SPDEF TFRC TAOK2 CDCA4 DST TIMP2 SLC25A29 HDAC7 HOXB3 REV3L TLN1 KRT18 TXNDC5 SMCHD1 IFITM2 PKMYT1 SYNPO ARAP1 RECQL4 KIF18B MALL SH2B3 ORC6 PTPRS TNFRSF1B PLAU SYT7 ATG4B SPINT1 MYADM ECE2 STARD10 LSS PKDCC GALNT6 AKAP13 LAMB2 CX3CL1 MAFK PAFAH1B3 ADIPOR2 H2BC12 MKI67 KIFC2 SPATA13 ST14 INAVA STEAP3 CEBPB RAPGEF1 PFKP GIGYF1 CDC25B CLIC4 PPP1R15A RHOD TMEM259 MICOS10-NBL1 TK1 ZC3H12A SPTAN1 RBM25 P4HB PTPN1 PTPN21 ZYX SLFN11 ACTA2 CCT5 AOC3 TFPI2 MCOLN2 SIRPA TMEM9 DMPK THBD HMCN1 G0S2 TFF1 E2F1 ADAMTS1 KANK2 RBM5 RNASEH2A DSG2 PCDH12 NUMBL THBS1 KIRREL1 FBXO32 GATA2 LGALS3BP NHERF2 EFEMP1 EPAS1 PRAME TACC2 ICAM2 PALD1 LZTR1 NES NOTCH1 FEN1 UNC13D TMED10 PISD GJB3 SH3TC1 MMP15 MAPK7 STAT1 ERGIC2 ACTA1 PTPRF IGFBP7 PDE4B ADARB1 COL4A2 CDCP1 NPDC1 PABPC1 ELF3 TMCO1 GORASP1 DCTPP1 HEG1 SFN THY1 FABP5 ARL6IP1 FOSB EIF2AK1 SEMA6B SLC2A1 MET VCL FLNC PTP4A1 ENG TNFRSF21 LDHA RBBP6 CDC20 CKM MVD ARHGEF40 EPB41L3 PDIA4 SCML1 KIF1C VWF SMAD9 PYCR1 COL1A1 DDX17 TONSL RCC1 GAS6 FOXA1 AP1S1 TNFRSF6B B4GALNT4 ITGA5 CLDN15 NFKBIZ TRIP10 APBB2 ERBB2 HSPA2 AKT3 PNPLA6 FLYWCH1 ENC1 SUN2 HOXA5 PXN EMP1 SGK1 IRX2 FNBP4 H1-0 PRDX4 LYPD3 PRXL2A PDIA6 UBE2C LCN2 ATP1B1 HOXB2 MINK1 GNG11 PLK1 PIEZO1 SLCO4A1 TSPAN4 METRNL SHCBP1 COL6A1 TPD52 SRRM2 RRM2 COL3A1 FOXM1 JUN CDH3 UBE2S CCNB1 NR2F2 REXO1 CDK1 CEBPD LDLR SIN3B TRIM22 MMP2 LAMB1 ZFP36L2 GFUS PLAGL1 ZCCHC24 TNRC6A FOSL2 SLC38A2 TMED2 ID3 ENO1 YWHAZ MAL2 PLXNA2 LRP1 CANT1 CDT1 MATCAP1 ZDHHC9 MRC2 LSR TGM2 DNM2 ETS1 LMBR1L LAD1 CAV1 NET1 TROAP PROM2 RAB25 NHSL3 INPP5E DCHS1 RASSF8 IGSF9 EGR1 KRT19 EHD2 CCN1 MUC5B CRABP2 ANKRD13D TNFAIP2 ATP1B3 PKP3 SORBS3 CLDN11 NFIX EGFL7 PECAM1 MIDEAS IDH2 SHANK3 SAMD4A PSENEN FADS3 CDH1 SNRNP70 SLC7A5 MIF PHLDB2 NOVA2 IL6 CSF3 MYH10 BIRC5 HSPB6 KRT80 TACC1 S100A14 SRSF11 FLCN VIM TGFBR2 JUND NME2 MYL9 HPCAL1 GAPDH HMGA1 PARVB PI3 CKMT1A AOC1 TFAP2C SERPINE1 LUC7L MCM2 PHLDA2 CLDN5 MISP RBM47 SNRPD1 B3GALNT1 GFRA1 CLU PREX1 EEF1A2 PLCD3 PODXL FAM43A LAMA5 INSIG1 ASXL1 NDEL1 TACSTD2 CAMK2N1 FST TRIM25 PRSS8 CCN2 SETD5 DYSF MT2A NLGN2 KDM6B NEURL4 PLXNB1 SLC25A28 SPRY4 CHPT1 EVA1B SRPX SYT12 ASF1B TUBB3 CRY2
